Paper: PMC10248574
Gene lists read by software from the paper's tables and supplementary files (Rummagene). Names were converted to human gene symbols, whatever the organism studied; row order is not kept.

Column: tcr-12-05-1290.pdf-14-0
Genes (6): CD274, CTLA4, HAVCR2, LAG3, PDCD1, TIGIT
